Gene lists read by software from the paper's tables and supplementary files (Rummagene). Names were converted to human gene symbols, whatever the organism studied; row order is not kept.

Genes (2460): A4GALT AADAC AADAT AARD AASS ABAT ABCA12 ABCA13 ABCA4 ABCC3 ABCC4 ABCC9 ABCG1 ABHD11 ABHD17C ABHD2 ABLIM1 ABLIM3 ABTB2 ACAD8 ACADL ACADSB ACE ACE2 ACHE ACKR3 ACOX2 ACP3 ACSF2 ACSL1 ACY3 ADAM28 ADAM8 ADAM9 ADAMTS10 ADAMTS14 ADAMTS15 ADAMTSL5 ADCY7 ADCY9 ADD3 ADGRB2 ADGRE2 ADGRE5 ADGRF1 ADGRG1 ADGRG6 ADGRV1 ADH1C ADHFE1 ADK ADM2 ADORA1 ADORA2B ADPRHL1 ADRA1B ADRA2A ADRB1 ADRB2 ADSS1 ADTRP AFAP1L2 AFF3 AGPAT2 AGR2 AGRN AGT AGTR2 AHDC1 AHNAK AHNAK2 AHR AIF1L AJUBA AKAP12 AKR1B1 AKR1B10 AKR1C1 AKR1C2 AKR1C3 AKR1E2 AKR7A3 AKT3 ALCAM ALDH1A1 ALDH1A3 ALDH3A1 ALDH3A2 ALDH3B1 ALDH3B2 ALDH5A1 ALDOC ALKAL1 ALPK3 AMBP AMIGO2 AMN AMOT AMOTL1 AMOTL2 ANG ANGPT2 ANGPTL4 ANK3 ANKRD1 ANKRD13B ANKRD22 ANKRD29 ANKRD45 ANKRD65 ANO1 ANO5 ANOS1 ANPEP ANXA1 ANXA3 AOC1 AOX1 APBA2 APBB1 APCDD1 APLN APLNR APLP1 APLP2 APOBEC3A APOBEC3A_B APOD APOH APOL1 APOLD1 AQP1 AQP4 AQP5 AR AREG ARFGEF3 ARG2 ARHGAP20 ARHGAP23 ARHGAP26 ARHGAP29 ARHGAP4 ARHGAP40 ARHGAP42 ARHGEF19 ARHGEF26 ARHGEF28 ARHGEF37 ARHGEF4 ARL4C ARL4D ARL9 ARMCX1 ARNT2 ARRDC3 ARRDC4 ARSD ARSJ ARSL ARVCF ARX ASAP2 ASAP3 ASB9 ASCL2 ASPH ASPHD1 ASPHD2 ASRGL1 ASS1 ATAD3C ATF3 ATG9B ATP10A ATP10B ATP11A ATP1B1 ATP2A3 ATP2C2 ATP6V0A4 ATP6V1B1 ATP6V1C2 ATP7B ATP8B1 ATP8B2 ATP9A AUTS2 AVPI1 AXIN2 AZGP1 B3GALNT1 B3GNT3 B3GNT6 B3GNT7 B4GALNT3 B4GALNT4 B4GALT6 BAALC BAAT BACE2 BAG2 BAIAP2L2 BAIAP3 BAMBI BARX1 BARX2 BASP1 BATF BATF3 BCAM BCAR3 BCAS1 BCAS4 BCAT1 BCL11A BCL2 BCL2L15 BCO1 BDKRB2 BEAN1 BEND5 BEND7 BEX2 BEX3 BEX4 BEX5 BHLHA15 BHLHE40 BHMT2 BICDL1 BIK BIRC3 BIRC7 BLVRB BMERB1 BMP1 BMP2 BMP3 BMP4 BMP5 BMP6 BMP7 BMP8A BMP8B BMPR1B BNIP3 BNIPL BOK BPIFA1 BPIFA2 BPIFB2 BRSK1 BST2 BTBD19 BTC C10orf95 C11orf86 C11orf96 C12orf75 C14orf132 C19orf33 C1GALT1C1L C1QTNF3 C1orf115 C1orf226 C1orf53 C2 C20orf96 C2CD4A C2CD4B C2orf72 C3 C4A C4B C4BPB C5 C5orf46 C6orf141 CA11 CA12 CA13 CA2 CA3 CA8 CA9 CABLES1 CABP4 CABYR CACHD1 CACNA1D CACNA1H CACNB3 CACNG4 CADM1 CADM3 CADM4 CALB2 CAMK1D CAMK2N1 CAND2 CAPN12 CAPN13 CAPN5 CAPN6 CAPN9 CARD10 CARD11 CARD14 CAT CATSPER1 CATSPERB CAV1 CAV2 CAVIN3 CBLC CBR3 CBX6 CCBE1 CCDC154 CCDC160 CCDC184 CCDC68 CCDC85B CCDC9B CCL17 CCL20 CCL21 CCL22 CCL24 CCL28 CCL3L1 CCL3L3 CCL4L1 CCL4L2 CCL7 CCN1 CCN3 CCN5 CCND1 CCND3 CCNJL CCNO CCNP CD163L1 CD164L2 CD177 CD1A CD1B CD1E CD207 CD24 CD36 CD38 CD55 CD82 CDA CDC25B CDC42BPA CDC42BPG CDC42EP1 CDC42EP2 CDC42EP3 CDC42EP5 CDCA7L CDCP1 CDH1 CDH15 CDH2 CDH26 CDH3 CDKN1C CDKN2A CDKN2B CDON CDR2L CDYL2 CEACAM1 CEACAM19 CEACAM4 CEACAM5 CEACAM6 CEACAM7 CEBPA CEBPD CECR2 CELF2 CELSR1 CELSR3 CEMIP CENPV CEP126 CERS4 CES1 CES3 CFAP251 CFB CFD CFH CFI CFTR CGN CGNL1 CGREF1 CH25H CHAC1 CHAD CHDH CHI3L1 CHI3L2 CHKA CHL1 CHML CHODL CHPT1 CHRD CHRDL2 CHRNA5 CHST1 CHST10 CHST15 CHST2 CHST3 CHST6 CHSY3 CIART CIT CITED2 CITED4 CKB CKMT1A CKMT1B CLCF1 CLCN4 CLDN1 CLDN10 CLDN2 CLDN23 CLDN3 CLDN4 CLDN5 CLDN6 CLDN8 CLDN9 CLIC2 CLIC6 CLIP2 CLIP3 CLMB CLMN CLPSL2 CLTRN CLUL1 CMBL CMPK2 CMTM3 CMTM4 CNFN CNR1 CNTN1 CNTN3 COBL COL13A1 COL17A1 COL18A1 COL21A1 COL28A1 COL4A3 COL4A4 COL4A5 COL7A1 COL9A2 COMTD1 COPZ2 COXFA4L2 CP CPA3 CPB2 CPE CPLX1 CPM CPNE4 CPNE7 CPQ CPXM2 CRABP1 CRABP2 CRACD CRACDL CRACR2B CREB3L1 CREB3L4 CRIM1 CRIP1 CRIP2 CRISPLD1 CRLF1 CRTAC1 CRYAB CRYBG2 CRYZ CSF2 CSF3 CSF3R CSPG5 CST1 CST2 CST4 CST6 CSTA CT83 CTF1 CTSE CTSF CTSL CTXN1 CX3CL1 CXCL1 CXCL14 CXCL2 CXCL3 CXCL5 CXCL6 CXCL8 CXXC4 CYFIP2 CYP1B1 CYP24A1 CYP26B1 CYP27B1 CYP27C1 CYP2C18 CYP2D6 CYP2J2 CYP2S1 CYP39A1 CYP3A5 CYP4F11 CYP7B1 CYS1 CYSRT1 CYTH3 CYTL1 DAAM2 DACT2 DAPK1 DBNDD1 DCBLD2 DCDC2 DCLK1 DDAH1 DDC DDIT4 DDIT4L DDO DDX60 DEFB1 DEGS2 DEPDC7 DEPP1 DEPTOR DGAT2 DGCR6 DGKD DHDH DHRS3 DHRS9 DIPK1B DIRAS1 DIRAS3 DKK1 DLL1 DLL4 DLX3 DLX4 DMBT1 DMGDH DMKN DMPK DMRTA1 DMTN DNAAF11 DNAH11 DNAH2 DNAH5 DNAJA4 DNAJB13 DNAJC12 DNAJC22 DNAJC6 DNALI1 DNER DNM1 DNTTIP1 DOC2B DOCK3 DOCK5 DOCK9 DOK5 DOK7 DPEP1 DPP4 DPY19L1 DRAM1 DRC10 DRC11 DSEL DST DTNA DTX2 DTX4 DUOX1 DUOX2 DUSP1 DUSP23 DUSP4 DUSP5 DUSP6 DUSP9 DYNLT2B DYSF EBF4 ECHDC3 ECM1 EDA EDIL3 EDN1 EDN2 EEF1A2 EFEMP1 EFHD1 EFNA1 EFNA3 EFNA5 EFNB1 EFNB2 EFNB3 EFR3B EFS EGF EGFL6 EGFL7 EGFR EGR1 EGR3 EHD2 EHF EIF4EBP3 EIF5AL1 ELAPOR1 ELAPOR2 ELF3 ELF5 ELFN2 ELK3 EMB EMID1 EMP1 EMP2 ENC1 ENDOD1 ENHO ENO2 ENO3 ENPEP ENPP1 ENPP3 ENPP5 ENTPD2 ENTPD8 EPB41L4A EPDR1 EPHA1 EPHA10 EPHA2 EPHA3 EPHA4 EPHB2 EPHB3 EPHB6 EPHX1 EPHX3 EPHX4 EPN3 EPPK1 EPS8 EPS8L1 ERAP2 ERBB3 EREG ERFE ERFL ERICH2 ERICH5 ERLN ERN2 ERO1B ERP27 ERRFI1 ERV3-1 ERV3-1-ZNF117 ERVMER34-1 ESAM ESM1 ESPN ESR1 ETNK2 ETS2 ETV1 ETV4 ETV5 EVA1A EVPL EVPLL EXPH5 EYA2 F10 F12 F2RL1 F2RL3 F3 F5 FA2H FABP3 FABP5 FABP6 FAM110C FAM13A FAM149A FAM167A FAM171A1 FAM171B FAM174B FAM177B FAM178B FAM184A FAM20A FAM20C FAM227A FAM229B FAM3B FAM3C FAM3D FAM43A FAM89A FAM90A1 FANK1 FASN FAT1 FAXC FAXDC2 FBLN7 FBP1 FBXL16 FBXO17 FBXO2 FBXO27 FBXO32 FBXO41 FCER1A FCGBP FCGR3B FCHO1 FERMT1 FEZF1 FFAR2 FFAR4 FGA FGB FGD6 FGF1 FGF18 FGFBP1 FGFR1 FGFR2 FGFR3 FGFR4 FGG FGL1 FHL2 FHOD3 FILIP1 FKBP10 FKBP1B FKBP5 FLNA FLNC FLRT3 FMN1 FNDC10 FNDC4 FNDC5 FNIP2 FOLH1 FOS FOSB FOSL2 FOXA1 FOXA3 FOXC1 FOXF2 FOXO6 FOXQ1 FRAS1 FREM2 FRMPD3 FRRS1 FSCN1 FSCN2 FST FSTL3 FSTL4 FUOM FURIN FUT2 FUT3 FUT6 FUT8 FXYD3 FXYD4 FXYD5 FXYD6 FYB2 FZD1 FZD2 FZD8 FZD9 G0S2 G6PD GABRD GABRE GABRP GADD45A GADD45B GADD45G GAL3ST1 GALNT10 GALNT12 GALNT14 GALNT17 GALNT18 GALNT3 GALNT5 GALNT6 GAMT GASK1B GATA2 GATA3 GATA6 GATM GBP3 GBP6 GCAT GCLM GCNT1 GCNT3 GDAP1 GDF15 GDPD3 GEM GFRA3 GGT1 GGT5 GGT7 GJA1 GJB2 GJB3 GJB5 GJB6 GLB1L2 GLB1L3 GLCCI1 GLDN GLI3 GLIS3 GLRB GLS GLTPD2 GMPR GNA14 GNAI1 GNAZ GNG11 GOLGA7B GOLM1 GOLT1A GPAT2 GPAT3 GPC1 GPC3 GPC4 GPCPD1 GPD1 GPER1 GPM6B GPR143 GPR15 GPR153 GPR160 GPR161 GPR27 GPR35 GPR37 GPR87 GPRC5A GPRC5B GPRIN2 GPT GPT2 GPX2 GPX3 GPX7 GPX8 GRAMD2A GRB14 GRB7 GREB1 GREM2 GRHL1 GRHL3 GRIN2D GRIP1 GRP GSDMA GSDMC GSDME GSPT2 GSR GSTA1 GSTA2 GSTA4 GSTM1 GSTM3 GSTO2 GSTT2B GUCY1A1 GUCY1B1 GULP1 GYG2 H1-2 H1-4 H2AC11 H2AC13 H2AC17 H2AC25 H2AC6 H2AC7 H2AC8 H2BC12 H2BC21 H2BC4 H2BC5 H2BC7 H2BC8 H2BC9 H3C10 H3C4 H3C6 H4C12 H4C5 H4C8 H4C9 HABP2 HACD1 HAGHL HAL HAS2 HAS3 HAVCR1 HBA2 HBB HBEGF HCAR1 HCAR2 HDAC9 HDC HDGFL3 HELZ2 HENMT1 HERC5 HERC6 HES1 HES4 HES6 HEY1 HEYL HGD HHIP HHIPL2 HHLA2 HIF3A HIP1 HIPK2 HK2 HKDC1 HLA-DQA2 HLA-G HMGB3 HNF4G HOMER2 HORMAD1 HOXA3 HOXB2 HOXB3 HOXB5 HOXB6 HOXB7 HOXC4 HOXC6 HOXC8 HOXC9 HOXD1 HOXD8 HOXD9 HP HPGD HPN HRCT1 HS3ST1 HS3ST2 HS6ST2 HSD11B2 HSD17B14 HSD17B8 HSPA1A HSPA2 HSPA4L HSPA6 HSPB1 HSPB8 HTR3A HUNK HYAL1 HYCC1 IBSP ICAM1 ICAM5 ID1 ID3 ID4 IDS IDUA IER3 IER5L IFFO2 IFI16 IFI27 IFI27L2 IFI35 IFI44 IFI44L IFI6 IFIH1 IFIT1 IFIT2 IFIT3 IFITM1 IFITM10 IFNLR1 IFT57 IGF1R IGF2 IGFALS IGFBP2 IGFBP3 IGFBP5 IGFBP6 IGFBPL1 IGFL2 IGSF3 IGSF9 IGSF9B IL13RA2 IL17RB IL17RE IL18 IL1R1 IL1R2 IL1RAP IL1RN IL20RA IL20RB IL22RA1 IL27RA IL31RA IL32 IL33R IL34 IL36R IL37 IL6 IL7 IMPA2 INAVA INHA INHBB INPP4B INPP5J IP6K3 IPCEF1 IQANK1 IRAK2 IRAK3 IRS1 IRS2 IRX1 IRX2 IRX6 ISG15 ISYNA1 ITGA1 ITGA2 ITGA3 ITGA6 ITGAV ITGB3 ITGB4 ITGB6 ITGB8 ITPKA ITPR2 ITPR3 IVL IYD IZUMO4 JAG1 JAG2 JPH1 JSRP1 JUN JUNB KAZALD1 KBTBD11 KBTBD12 KCNC3 KCND2 KCND3 KCNE3 KCNE4 KCNH2 KCNJ11 KCNJ15 KCNJ2 KCNK1 KCNK15 KCNK17 KCNK3 KCNK5 KCNMB4 KCNN4 KCNQ3 KCNQ5 KCNS3 KCTD14 KCTD15 KDELR3 KDR KHDRBS2 KHDRBS3 KIAA0319 KIAA1549 KIF12 KIF13B KIF21B KISS1 KISS1R KIT KITLG KLC3 KLF4 KLF5 KLF6 KLF8 KLHDC7A KLHDC7B KLHDC9 KLHL29 KLHL35 KLK10 KLK11 KLK12 KLK13 KLRF1 KLRG2 KNDC1 KPNA7 KRT15 KRT16 KRT17 KRT19 KRT4 KRT5 KRT6A KRT7 KRT8 KRT80 KRT81 KRT86 KRTAP4-1 KRTAP5-1 KRTCAP3 KSR1 KYNU LACTB2 LAD1 LAMA3 LAMA5 LAMB3 LAMC2 LAMC3 LAMP3 LAMP5 LAPTM4B LARGE1 LARGE2 LARP6 LAYN LCN12 LCN2 LDAF1 LDHB LDLR LDLRAD3 LDOC1 LEMD1 LEPR LFNG LGALS1 LGALS4 LGI2 LGR4 LGR6 LGSN LIAT1 LIF LIFR LIMCH1 LINGO1 LIPH LIPM LMO7 LMTK1 LMTK3 LOC107984142 LOC107987478 LOC107987479 LOC110384692 LONRF2 LOXL4 LPAR1 LPAR3 LPCAT1 LPIN2 LPL LRAT LRATD1 LRATD2 LRCH2 LRG1 LRIG3 LRP2 LRP3 LRP4 LRRC3 LRRC31 LRRC4 LRRC56 LRRC75A LRRC75B LRRK2 LRRN1 LRRN4 LTF LTK LY6D LY6E LY6K LY75 LYNX1 LYPD1 LYPD3 LYPD6 LYPD6B LZTS3 MAB21L4 MACC1 MACIR MACROD2 MACROH2A2 MAFK MAGI3 MAL MAL2 MAML2 MAMLD1 MANEAL MAOB MAP10 MAP1A MAP1B MAP1LC3A MAP1LC3C MAP2 MAP2K6 MAP7D2 MAPK11 MAPK12 MAPK8IP1 MAPK8IP2 MARK1 MARVELD1 MAT1A MATN2 MATN3 MB MB21D2 MBIP MBOAT2 MCF2L MCIDAS MCOLN3 MDFI MDFIC MDK ME1 MECOM MEGF6 MEGF9 MESP1 MESP2 MET METRN METTL27 MFSD2A MFSD6L MGAT3 MGST1 MICAL2 MICB MICOS10-NBL1 MID1 MIOX MISP MISP3 MKRN2OS MLF1 MME MMP1 MMP10 MMP13 MMP15 MMP17 MMP24 MMP28 MMP3 MMP7 MNMIP1 MNX1 MOCOS MPP7 MPZL2 MROH6 MS4A15 MSI1 MSLN MSMB MSRB1 MST1R MSX2 MT-CO2 MT-CO3 MT-CYB MT-ND1 MT-ND2 MT-ND4 MT-ND5 MT-ND6 MT1A MT1E MT1F MT1G MT1M MT1X MT2A MTARC1 MTCL1 MTMR11 MTSS1 MTUS1 MUC13 MUC15 MUC16 MUC20 MUC21 MUC3A MUC4 MUC5B MUCL3 MVB12B MX1 MX2 MXRA7 MYADM MYBPH MYBPHL MYC MYCL MYEOV MYH10 MYH14 MYO1E MYO5C MYO7A MYOF MYORG MYOZ1 MYRF NAALADL2 NABP1 NAGS NALF2 NAP1L2 NAPRT NAV1 NAV2 NBEA NBL1 NCALD NCAM2 NCCRP1 NCEH1 NCMAP NCOA7 NCS1 NDN NDNF NDRG1 NDRG2 NDRG4 NEBL NECAB3 NECTIN1 NECTIN3 NECTIN4 NEDD4L NEDD9 NEO1 NES NEURL1B NFATC4 NFE2 NFE2L3 NFKBIA NFKBIZ NGEF NGF NHS NHSL1 NIBAN1 NICOL1 NINJ2 NINL NKD2 NKX2-8 NKX3-1 NLGN2 NLRP2 NMB NMNAT2 NMU NNMT NOG NOS3 NOTCH2 NOTCH3 NOTUM NPAS2 NPDC1 NPIPA5 NPIPB15 NPM2 NPNT NPR3 NPTX1 NPTX2 NPTXR NPW NQO1 NR0B2 NR1D1 NR2F1 NR4A1 NR4A2 NR4A3 NRARP NRCAM NRGN NRIP3 NRK NRN1 NRP1 NRP2 NRTN NT5E NTF4 NTN1 NTN4 NUP62CL NUPR1 NUPR2 NXPH4 NYNRIN OAS2 OASL OAT OBSCN OBSL1 OCIAD2 OCLN ODC1 OLFM1 OLFM2 OLFML2A OLFML3 OPHN1 OPLAH OPN3 ORM1 ORM2 OSBPL5 OSGIN1 OSMR OSR1 OSR2 OTULINL OVGP1 OVOL1 OXCT1 P2RY6 P3H2 P3H3 P4HA3 PACSIN3 PADI2 PAEP PAG1 PALM PALM3 PANX2 PAPSS2 PAQR5 PAQR8 PARD6A PAX8 PAX9 PBLD PBX1 PC PCDH1 PCDH7 PCDHA11 PCDHAC2 PCDHB11 PCDHB13 PCDHB14 PCDHB16 PCDHB2 PCDHB5 PCDHB8 PCDHGB5 PCOLCE2 PCP4 PCP4L1 PCSK1N PCSK5 PCSK6 PCSK9 PDE3A PDE3B PDE4C PDE4D PDE6B PDE9A PDGFA PDGFB PDGFC PDGFD PDGFRL PDK4 PDLIM4 PDP1 PDZD4 PDZK1IP1 PEG10 PELI2 PER1 PER3 PERM1 PERP PEX6 PFKFB3 PGAP4 PGBD5 PGCKA1 PGD PGLYRP4 PGM2L1 PGM5 PHACTR3 PHGDH PHLDA1 PHLDA2 PHLDB2 PHYHD1 PI15 PI3 PID1 PIK3C2B PIK3R3 PIP PIP5K1B PIP5KL1 PIR PITPNC1 PITPNM3 PITX1 PITX2 PKDCC PKIA PKIB PKP1 PLA1A PLA2G12B PLA2G2A PLA2G3 PLA2G4A PLA2G4E PLAAT1 PLAAT2 PLAAT3 PLAAT4 PLAC8 PLAG1 PLAGL1 PLAT PLAU PLAUR PLBD1 PLCB1 PLCB4 PLCD3 PLCH1 PLCXD1 PLEC PLEK2 PLEKHA4 PLEKHA6 PLEKHB1 PLEKHG2 PLEKHG3 PLEKHG4 PLEKHG4B PLEKHG5 PLEKHG6 PLEKHH1 PLEKHH2 PLEKHN1 PLEKHS1 PLK2 PLPPR1 PLS3 PLTP PLXNB3 PLXND1 PMEPA1 PNMA6A PNMA8A PNPLA7 PODNL1 PODXL2 POF1B POMK PON2 PON3 POU2AF3 POU2F3 POU5F1 PPARG PPARGC1A PPBP PPFIA4 PPL PPM1H PPP1R12B PPP1R13L PPP1R14A PPP1R14C PPP1R14D PPP1R1B PPP1R1C PPP1R3B PPP1R3C PPP2R3A PRAME PRDM8 PRKAA2 PRKAR1B PRKAR2B PRKCA PRKCQ PRKCZ PRKD1 PRLR PROC PROCR PRODH PROM1 PROM2 PROS1 PROX1 PRR15 PRR36 PRR5L PRR7 PRRT3 PRRX2 PRSS12 PRSS2 PRSS21 PRSS22 PRSS23 PRSS8 PRUNE2 PSCA PTGER2 PTGES PTGR1 PTGS2 PTHLH PTK6 PTK7 PTN PTP4A1 PTP4A3 PTPN13 PTPRE PTPRG PTPRH PTPRM PTPRN2 PTPRS PTX3 PWWP3B PYCARD PYCR1 QPCT QPRT QSOX1 RAB11FIP1 RAB15 RAB19 RAB26 RAB27B RAB37 RAB38 RAB6B RAB7B RAI14 RALGAPA2 RAMP1 RAP1GAP2 RAPGEF5 RAPGEFL1 RARRES1 RASAL1 RASD1 RASD2 RASGEF1A RASGRF1 RASGRP1 RASL11A RASL11B RASSF10 RASSF6 RASSF7 RASSF8 RASSF9 RBM11 RBP1 RBP4 RBP7 RBPMS2 RCAN2 RCN3 RDH10 REC8 REEP6 RELL1 RERG RETN RETREG1 RFLNA RGMA RGN RGS11 RGS16 RGS17 RGS2 RGS4 RHBDL1 RHBDL2 RHEX RHOB RHOBTB3 RHOD RHOU RHOV RIBC2 RIGI RIMKLA RIMKLB RIMS3 RIN1 RIPK4 RLN3 RND1 RND2 RND3 RNF128 RNF144B RNF145 RNF157 RNF180 RNF183 RNF186 RNF208 RNF212 RNF213 RNF223 RNF225 RNF39 RNF43 ROBO1 ROR1 RORC ROS1 RPH3AL RPL22L1 RPRM RPS26 RPS4Y1 RPS6KA6 RRAD RRAGD RSAD2 RSPO3 RSPO4 RTKN2 RTL5 RTN4R RTN4RL1 RTN4RL2 RYR1 S100A10 S100A14 S100A16 S100A2 S100A3 S100A4 S100A5 S100A6 S100A8 S100A9 S100P SAA1 SAA2 SAA2-SAA4 SACK1A SACK1B SACK1E SACK1F SACK1H SALL2 SALL4 SAMD11 SAMD4A SAMD5 SATB1 SBK1 SC5D SCAND3 SCARA3 SCARA5 SCD SCD5 SCEL SCG2 SCG5 SCGB2A1 SCIN SCN1B SCN9A SCNN1A SCNN1G SCPEP1 SCT SCUBE2 SCUBE3 SCX SDC1 SDC2 SDCBP2 SDK1 SDK2 SDR16C5 SDS SEC11C SEC14L4 SECTM1 SELENOP SEMA3A SEMA3B SEMA3C SEMA3E SEMA4B SEMA4G SEMA6C SEMA7A SEPTIN3 SEPTIN5 SERINC2 SERPINA1 SERPINB1 SERPINB5 SERPIND1 SERPINE1 SERPINE2 SERPINF1 SERPINF2 SERTAD4 SESN3 SETBP1 SEZ6L2 SFN SFRP1 SGCE SGK1 SGK2 SGMS2 SGPP2 SH2D4A SH3BGRL2 SH3BP5 SH3RF2 SHANK2 SHC2 SHC3 SHF SHISA2 SHISA3 SHISA4 SHROOM1 SHROOM3 SIDT1 SIGLEC12 SIK1 SIPA1L2 SIX1 SIX2 SIX4 SKAP1 SLAIN1 SLAMF9 SLC12A2 SLC13A3 SLC15A1 SLC15A2 SLC16A14 SLC16A2 SLC16A3 SLC16A4 SLC16A5 SLC16A7 SLC16A8 SLC16A9 SLC17A9 SLC19A3 SLC1A1 SLC1A7 SLC20A2 SLC22A15 SLC22A17 SLC22A23 SLC24A3 SLC25A37 SLC27A2 SLC28A3 SLC29A2 SLC29A4 SLC2A10 SLC2A12 SLC2A3 SLC33A2 SLC35F2 SLC35F3 SLC35G2 SLC38A5 SLC39A4 SLC39A8 SLC40A1 SLC41A2 SLC43A3 SLC44A3 SLC44A5 SLC45A1 SLC45A3 SLC46A3 SLC47A1 SLC49A3 SLC4A11 SLC4A3 SLC4A4 SLC51B SLC52A1 SLC52A3 SLC5A1 SLC5A8 SLC60A1 SLC67A1 SLC6A14 SLC6A20 SLC6A3 SLC6A8 SLC7A11 SLC7A2 SLC7A4 SLC7A8 SLCO2A1 SLCO3A1 SLCO4A1 SLCO4C1 SLFN11 SLFN13 SLFN5 SLITRK6 SMAD9 SMAGP SMARCA1 SMIM1 SMIM10L2A SMIM22 SMIM24 SMIM3 SMIM31 SMIM5 SMKR1 SMO SMOC1 SMOX SMPD3 SMPDL3A SMPDL3B SNAI1 SNCG SNTB1 SNX21 SNX25 SOCS1 SOCS2 SOCS3 SOD2 SOD3 SORBS2 SORL1 SOSTDC1 SOWAHB SOX12 SOX13 SOX18 SOX2 SOX21 SOX4 SOX9 SP5 SP6 SPACA4 SPAG1 SPAG4 SPATS2L SPDEF SPEG SPINK1 SPINK13 SPINK2 SPINK5 SPIRE1 SPIRE2 SPNS2 SPOCD1 SPON2 SPP1 SPRR1A SPRR1B SPRY1 SPRY2 SPRY4 SPSB2 SPTB SPTBN2 SPTSSA SPTSSB SQLE SRCIN1 SRD5A1 SRD5A3 SRMS SRPK3 SRPX SRPX2 SRRM3 SSTR1 ST3GAL1 ST6GAL1 ST6GALNAC1 ST6GALNAC2 ST6GALNAC4 ST6GALNAC5 ST8SIA4 STARD10 STEAP2 STEAP3 STEAP4 STK17A STK32A STK33 STK39 STMN3 STOM STOX1 STRA6 STS STX19 STX1A STXBP1 SULT1A1 SULT1A2 SULT1C2 SULT2B1 SUSD4 SUSD5 SYBU SYCE1L SYCE3 SYNE4 SYNGR1 SYNGR3 SYT1 SYT12 SYT13 SYT7 SYT8 SYTL1 SYTL2 SYTL4 SYTL5 TACC2 TACSTD2 TAFA5 TANC2 TAS1R3 TBC1D2 TBC1D30 TBC1D8 TBX1 TBX15 TC2N TCEA3 TCF7L1 TCIM TCN1 TDO2 TDRD5 TDRP TEKTIP1 TENT5A TENT5B TESC TFAP2A TFAP2C TFAP2E TFCP2L1 TFF1 TFF3 TFPI TFPI2 TGFA TGFB2 THBD THBS4 THEM5 THNSL2 THPO THRB THSD4 TINAGL1 TIPARP TIPE3 TJP3 TLCD1 TLCD4 TLE6 TLR3 TM4SF1 TM4SF18 TM4SF4 TM7SF2 TMC4 TMC5 TMED6 TMEM108 TMEM130 TMEM139 TMEM150C TMEM156 TMEM171 TMEM176A TMEM176B TMEM184A TMEM200B TMEM213 TMEM238 TMEM255A TMEM37 TMEM40 TMEM45A TMEM45B TMEM52 TMEM59L TMEM61 TMEM63C TMEM64 TMEM71 TMEM92 TMEM97 TMEM98 TMLHE TMOD1 TMPRSS11E TMPRSS13 TMPRSS3 TMPRSS4 TMPRSS6 TMT1B TMTC1 TNC TNF TNFRSF10C TNFRSF10D TNFRSF11B TNFRSF12A TNFRSF18 TNFRSF19 TNFRSF21 TNFSF10 TNFSF11 TNFSF14 TNFSF15 TNFSF9 TNIK TNIP3 TNNC1 TNNC2 TNNI2 TNNI3 TNNT1 TNS4 TOB1 TOX TOX2 TOX3 TP63 TP73 TPBG TPD52L1 TPM2 TPSAB1 TPSB2 TPSD1 TRABD2A TRAM1L1 TREM1 TRIB1 TRIB2 TRIL TRIM16 TRIM17 TRIM2 TRIM29 TRIM31 TRIM45 TRIM46 TRIM54 TRIM6 TRIM68 TRNP1 TRPC6 TRPM2 TRPM4 TRPS1 TRPV4 TSPAN1 TSPAN11 TSPAN12 TSPAN33 TSPAN5 TSPAN7 TSPAN8 TSPYL5 TST TTC39A TTC9 TTYH2 TTYH3 TUB TUBA1A TUBA4A TUBB2A TUBB2B TUBB6 TUSC3 TWIST2 TXNDC17 TXNIP TYMP TYRP1 UBXN10 UCHL1 UCN UCN3 UGDH UGT8 ULBP2 ULBP3 UNC13B UNC13D UNC5CL UPK3A UPK3B UPP1 USP2 USP27X USP44 UST VAMP5 VANGL2 VASN VAV3 VAX2 VDR VEGFA VEGFC VEPH1 VGLL1 VIL1 VILL VMO1 VNN1 VPS37D VSIG1 VSIG10 VSIG10L VSTM2L VSTM4 VTCN1 VWA2 VWA5A VWA7 VWDE WASF3 WDR54 WDR72 WDR86 WFDC10B WFDC3 WHRN WIF1 WIPF3 WLS WNK1 WNK2 WNT10A WNT11 WNT3 WNT4 WNT5A WNT5B WNT7B WNT9A WTIP XAGE2 XDH XK XKR9 XKRX XPR1 ZBED6 ZBTB12 ZBTB16 ZBTB18 ZBTB7C ZC3H12A ZC4H2 ZDHHC11 ZDHHC9 ZFP36 ZFP36L1 ZFP57 ZG16B ZIK1 ZMYND12 ZNF114 ZNF117 ZNF135 ZNF154 ZNF219 ZNF229 ZNF280B ZNF300 ZNF311 ZNF322 ZNF334 ZNF385B ZNF415 ZNF418 ZNF462 ZNF467 ZNF471 ZNF486 ZNF502 ZNF503 ZNF518B ZNF608 ZNF618 ZNF626 ZNF662 ZNF664-RFLNA ZNF682 ZNF703 ZNF704 ZNF711 ZNF714 ZNF737 ZNF750 ZNF853 ZNF880 ZNF888 ZNF90 ZP3 ZSCAN31 ZSWIM5
Column: Table_1.xlsx-Table_S8-Unnamed_8
Caption: were retained for subsequent research. The detailed information of these cohorts was summarised in **Table S1**  Click here for additional data file

Paper: PMC9748099 (part 2 of 2)
